Gene lists read by software from the paper's tables and supplementary files (Rummagene). Names were converted to human gene symbols, whatever the organism studied; row order is not kept.

Genes (123): ANKRD36C, ANLN, ASAH1, ATP6V1C2, BICD1, BIRC5, BNC1, C2, C5orf46, C6orf141, CAMTA1, CARD16, CBR4, CCDC141, CCDC69, CD300LF, CD300LG, CD55, CDKN3, CENPL, CFI, CILP2, CLEC12A, CLEC7A, COBL, COL6A5, CSF3R, CYB5R3, CYP4B1, DSG2, DST, DUOXA1, ESYT2, ETS1, ETV4, FAM13C, FCER1G, FGD6, FHL5, FIGNL1, FUT8, GALNT18, GGA1, GIMAP1, GRHL1, HEATR3, HIF3A, HILPDA, HINT1, HS6ST2, INPP5A, IRF6, ITGAL, ITGB2, ITIH5, KIAA1217, KLF6, LAPTM4B, LRRN4, LYZ, MAD2L1, METTL8, MS4A4A, MSI2, NEGR1, NEXN, NLRC4, NT5E, OSCAR, OSGIN2, OSMR, PAK6, PBLD, PCBD2, PDE5A, PDE8B, PDZK1IP1, PGC, PLEKHS1, PRF1, PROM2, PTGS2, PTPN21, PTPRM, QKI, RASEF, RBIS, RGS5, RHBDL2, RHOB, RHOJ, RPS24, RSKR, RSPO2, RSRC1, RXFP1, SAR1B, SCIN, SEC62, SELENOI, SH2D3C, SIRPB1, SLC18A2, SLC44A4, SLFN13, SNX25, STEAP3, STK32A, SULT1C4, SUV39H2, TACC1, TAGLN, TC2N, TK1, TLR4, TMEM163, TYMS, UMODL1, VIM, WFS1, WWP2, ZFYVE16, ZNF385B
Column: 12859_2019_3224_MOESM2_ESM.xlsx-Tumor_vs_Control-Variable
Caption: Fig. 3 and the list of differentially expressed genes is provided in Additional file **2**  Additional file 2. Differentially expressed genes from meta-analysis. List of genes found differentially expressed in horizontal integration analysis

Paper: PMC6902525
